Paper: PMC9840830
Gene lists read by software from the paper's tables and supplementary files (Rummagene). Names were converted to human gene symbols, whatever the organism studied; row order is not kept.

Column: 12888_2023_Article_4543.nxml--Name
Caption: HINFP, TEAD2, JUND, NFIA, SAMD9L, NFKB1, REL, PRDM1, HOXA5, GATA1, NKX3-1, VDR and STAT3 (Table**.2**)  Result of transcription factor prediction for SCZ-OCD shared genesHMGA1MAPK14HINFPTEAD2JUNDNFIASAMD9LNFKB1RELPRDM1HOXA5GATA1NKX3-1VDRSTAT3
Genes (15): GATA1, HINFP, HMGA1, HOXA5, JUND, MAPK14, NFIA, NFKB1, NKX3-1, PRDM1, REL, SAMD9L, STAT3, TEAD2, VDR

Column: 12888_2023_4543_MOESM1_ESM.docx-0-Supplementary_Table_1_All_genes_associated_with_Schizophrenia_extracted_from_GeneWeaver_and_Harmonizome_1
Caption: At first, with the exploration of existing data in Geneweaver and Harmonizome, we identified 9**1**  Additional file 1
Genes (905): AADAT, ABAT, ABCA1, ABCA7, ABCB1, ACACA, ACACB, ACE, ACHE, ACLY, ACO2, ACSL6, ACSM1, ACTB, ACTG1, ACTN2, ACVR1B, ADAM12, ADAM15, ADAM22, ADAM28, ADAMTS4, ADCYAP1, ADIPOQ, ADM, ADORA1, ADORA2A, ADRA1A, ADRA2A, ADRA2C, ADRB3, ADSS2, AGAP1, AGBL1, AHI1, AJAP1, AKT1, AKT2, ALDH1A1, ALDH1A2, ALDH1A3, ALDH1L1, ALDH3A1, ALDH3B1, ALDH5A1, ALDOC, AMT, ANK2, ANK3, ANKK1, ANKRD11, ANKS1B, ANO3, AP3B1, AP3B2, AP3D1, AP3M1, AP3M2, APBA2, APH1B, APOA1, APOA5, APOB, APOD, APOE, APOL1, APOL2, APOL4, APOL5, APOL6, APP, AQP4, AR, ARC, ARHGAP18, ARHGEF10, ARID4B, ARRB2, ARSG, ARVCF, ASCL1, ASPM, ASTN1, ASTN2, ATF2, ATF4, ATF5, ATM, ATN1, ATP2B2, ATP5F1A, ATP6V1A, ATP6V1B2, ATXN1, ATXN3, B2M, BACE1, BAG3, BAP1, BCHE, BDNF, BLOC1S1, BMAL1, BMP6, BRCA2, BRD1, BRMS1, BSN, BTAF1, BTLA, BTN2A2, BTN3A1, BTN3A2, CABIN1, CACNA1A, CACNA1B, CACNA1C, CACNG2, CAD, CALM1, CALN1, CALR, CAMK2A, CAMK2B, CAMKK2, CAMKV, CAPN10, CAPN14, CARTPT, CBS, CBX2, CCDC13, CCDC60, CCK, CCKAR, CCL2, CCR5, CCSER1, CD48, CDC25A, CDC42SE2, CDH13, CDKN2A, CEP63, CERCAM, CERKL, CFL1, CHAT, CHGA, CHGB, CHI3L1, CHL1, CHRFAM7A, CHRM1, CHRM2, CHRM4, CHRM5, CHRNA3, CHRNA4, CHRNA5, CHRNA6, CHRNA7, CHRNB2, CKB, CLDN5, CLINT1, CLOCK, CLSTN2, CLU, CMYA5, CNNM2, CNP, CNR1, CNR2, CNTF, CNTN4, CNTN5, CNTNAP2, CNTNAP5, COL7A1, COMT, CPLX1, CPLX2, CPO, CPS1, CREB1, CREBBP, CRH, CRHBP, CRHR1, CRHR2, CRP, CRYM, CSF2RA, CSF2RB, CSMD1, CSNK2A1, CSPG5, CTLA4, CTNNB1, CTNND2, CTSK, CTXN3, CYP1A2, CYP26A1, CYP26B1, CYP26C1, CYP2C19, CYP2D6, CYP2E1, CYP3A4, CYP3A5, CYP7B1, DAG1, DAO, DAOA, DBH, DBNDD1, DBP, DCC, DCDC2, DDC, DDR1, DDX31, DGCR2, DGCR6, DGCR8, DHFR, DIPK1A, DISC1, DKK4, DLG1, DLG2, DLG4, DLX1, DMD, DMPK, DNAJB1, DNMT1, DNMT3A, DNMT3B, DOC2A, DPP10, DPYD, DPYSL2, DRD1, DRD2, DRD3, DRD4, DRD5, DRP2, DTNBP1, DYM, EDIL3, EFHD2, EFNB2, EGF, EGR1, EGR2, EGR3, EGR4, EIF3D, EIF3H, ELP3, EMC2, ENO2, ENPP1, ENTPD4, EPB41L1, EPHA6, ERBB2, ERBB3, ERBB4, ERMN, ESR1, ESR2, FAAH, FABP3, FABP5, FABP7, FAS, FASN, FBP1, FCRL3, FEZ1, FGF1, FGFR1, FGFR2, FHIT, FIGN, FLNB, FMO3, FMR1, FNIP1, FOXP2, FSTL1, FTL, FXN, FXR1, FXYD6, FYN, FZD3, GABBR1, GABRA1, GABRA2, GABRA3, GABRA4, GABRA5, GABRA6, GABRB1, GABRB2, GABRB3, GABRG1, GABRG2, GABRG3, GABRP, GABRR1, GABRR2, GAD1, GAD2, GAP43, GAPDH, GAS2L1, GCLC, GCLM, GDNF, GFAP, GFRA2, GGT1, GHRL, GJA1, GLO1, GLS, GLUD1, GLUL, GMPS, GNAI2, GNAL, GNAS, GNB1, GNB1L, GNB3, GNL3, GPC1, GPM6A, GPRASP2, GPX1, GRIA1, GRIA2, GRIA3, GRIA4, GRID1, GRIK1, GRIK2, GRIK3, GRIK4, GRIK5, GRIN1, GRIN2A, GRIN2B, GRIN2C, GRIN2D, GRIN3A, GRIN3B, GRIP1, GRK3, GRM1, GRM2, GRM3, GRM4, GRM5, GRM7, GRM8, GRN, GSK3A, GSK3B, GSTA1, GSTM1, GSTO1, GSTP1, GSTT1, GSTT2, GTF3C4, GULP1, GYS2, H2AC11, H2BC11, HAL, HCAR2, HCRTR1, HDAC10, HDAC3, HDAC4, HINT1, HIPK3, HK1, HLA-A, HLA-B, HLA-DQA1, HLA-DQB1, HLA-DRB1, HLA-E, HMBS, HOMER1, HOMER2, HP, HPGDS, HRH1, HRH2, HRH3, HS3ST2, HS3ST3A1, HSPA1A, HSPA1B, HSPA1L, HSPA5, HSPA8, HTR1A, HTR1B, HTR1D, HTR2A, HTR2C, HTR3A, HTR3B, HTR3C, HTR3D, HTR3E, HTR4, HTR5A, HTR6, HTR7, HTT, ICAM1, IFT54, IGF1, IL10, IL12B, IL18, IL1A, IL1B, IL1R1, IL1RAPL1, IL1RN, IL2, IL2RB, IL3, IL3RA, IL4, IL4R, IL5, IL6, IL6R, IL9, IMMT, IMPA2, IMPDH2, INSIG1, INSIG2, IPO5, IRS4, ITGA3, ITIH1, ITIH3, ITIH4, JAG2, JARID2, KALRN, KAT5, KCNH1, KCNH2, KCNH5, KCNJ10, KCNN3, KDM4C, KLF5, KMO, KMT2C, KPNA3, KYNU, L1CAM, LAMB2, LDLRAD4, LEP, LEPR, LIF, LIFR, LIPF, LMX1A, LMX1B, LPL, LRP8, LRRTM1, LSM1, LTA, MACF1, MACROD2, MAD1L1, MAG, MAGI1, MAGI2, MAOA, MAOB, MAP1A, MAP1B, MAP2, MAP4, MAP6, MAPK14, MAPKAPK3, MAPT, MBP, MC2R, MC4R, MCHR1, MCTP2, MDGA1, MECP2, MED12, MED15, MEGF10, MET, MICB, MKLN1, MLC1, MLEC, MMP16, MMP9, MOG, MPC2, MPO, MSRA, MST1R, MT-ATP6, MTHFR, MTNR1A, MTOR, MYH9, MYLIP, MYO9B, MYT1L, NALCN, NBEAL2, NCAM1, NCAN, NCS1, NDE1, NDEL1, NDUFV2, NEFH, NEFL, NEFM, NELFCD, NEUROG1, NFKB1, NFKBIL1, NGF, NHERF1, NINJ2, NKAPL, NLGN1, NLGN4X, NOS1, NOS1AP, NOS3, NOTCH1, NOTCH2, NOTCH3, NOTCH4, NOVA1, NPAS3, NPSR1, NPTN, NPY, NQO1, NQO2, NR3C1, NR3C2, NR4A1, NR4A2, NRCAM, NREP, NRG1, NRG3, NRGN, NRN1, NRP1, NRXN1, NRXN3, NSF, NT5C2, NTAN1, NTF3, NTNG1, NTNG2, NTRK1, NTRK2, NTRK3, NTS, NTSR1, NUDT6, OGG1, OLIG2, OLR1, OPCML, OPRM1, OXT, OXTR, P2RX7, PADI2, PADI4, PAFAH1B1, PAH, PAICS, PAK2, PAK3, PAWR, PAX6, PBRM1, PCDH12, PCDHA3, PCDHB11, PCK1, PCM1, PCMT1, PCNT, PDE4B, PDE4D, PDE7B, PDGFRB, PDLIM5, PDYN, PEA15, PEBP1, PEMT, PER2, PER3, PGAM1, PGBD1, PGK1, PGPEP1, PHGDH, PHOX2B, PI4KA, PICK1, PIK3C2A, PIK3C2G, PIK3C3, PIK3CA, PIK3CB, PINK1, PIP4K2A, PIP5K1B, PITX3, PKNOX2, PLA2G1B, PLA2G2A, PLA2G4A, PLA2G4B, PLA2G4C, PLA2G4D, PLA2G6, PLA2G7, PLAA, PLCB1, PLCB2, PLCB4, PLP1, PLXNA2, PLXNB1, PNOC, PNPLA8, PNPO, POM121L2, POMC, PON1, POU3F2, PPARD, PPARG, PPFIA2, PPIA, PPP1R1B, PPP1R36, PPP1R9B, PPP2R2B, PPP3CA, PPP3CC, PPP3R1, PPT1, PRKAA2, PRKAR2A, PRKCA, PRKCG, PRL, PRMT7, PRNP, PRODH, PRORP, PRSS16, PSAP, PSEN1, PSTPIP2, PTBP2, PTGDS, PTGFRN, PTGS1, PTGS2, PTPRG, PTPRZ1, PVALB, QDPR, QKI, RAPGEF6, RASD2, RBFOX1, RELN, RERE, RET, RGS16, RGS2, RGS4, RGS5, RGS8, RGS9, RHD, RIT2, RNH1, RNLS, ROBO1, ROBO2, RPA1, RPGRIP1L, RPL5, RSRC1, RTN4, RTN4R, RUNDC3B, RUNX1, RXRB, S100B, SAT1, SDCCAG8, SELE, SELENBP1, SEMA3A, SEMA3B, SEMA3D, SEMA6C, SEPTIN4, SEPTIN5, SETD2, SHANK3, SHISA5, SHISA9, SHMT1, SIGMAR1, SIM1, SIRPB1, SLC12A2, SLC17A1, SLC17A3, SLC17A6, SLC17A7, SLC18A1, SLC18A2, SLC1A1, SLC1A2, SLC1A3, SLC1A4, SLC1A5, SLC1A6, SLC22A4, SLC24A5, SLC25A27, SLC26A6, SLC32A1, SLC35A5, SLC6A2, SLC6A3, SLC6A4, SLC6A5, SLC6A9, SLCO3A1, SLCO6A1, SMARCA2, SMARCAD1, SMARCC1, SMARCE1, SMPD1, SNAP25, SNAP29, SNCA, SNX8, SOD1, SOD2, SOX10, SP1, SP4, SPARCL1, SPRY4, SPTAN1, SPTBN1, SRD5A1, SREBF1, SREBF2, SRR, ST6GAL2, ST8SIA2, ST8SIA4, STAB1, STT3A, STX1A, STXBP1, SULT4A1, SYN1, SYN2, SYN3, SYNE1, SYNGR1, SYNJ1, SYP, SYT11, TAAR6, TAC1, TACR1, TACR3, TAP1, TAP2, TAPBP, TBP, TBX1, TC2N, TCF4, TCF7L2, TF, TFAP2A, TFIP11, TGM2, TH, THBS1, TIMELESS, TKT, TLR9, TNF, TNFRSF1A, TNFRSF1B, TNIK, TNR, TNXB, TP53, TPH1, TPH2, TPI1, TPM3, TRAF1, TRAF3, TRAK1, TRIM26, TSNAX, TSPAN18, TSPAN7, TSPO, TTR, TUBA1A, TUBA1B, TUBB, TUBB2A, TXNDC5, UBC, UBE2N, UCHL1, UCP2, UFD1, UGT1A4, UHMK1, UNC5C, UQCRC1, USP4, UTRN, VAMP2, VDR, VIM, VIPR2, VLDLR, VPS13C, VRK2, VSNL1, WIF1, WNT1, WNT7A, WWC1, WWOX, XBP1, XKR4, XRCC1, YWHAB, YWHAE, YWHAG, YWHAH, YWHAZ, ZBTB20, ZDHHC8, ZNF184, ZNF365, ZNF74, ZNF804A

Column: 12888_2023_4543_MOESM1_ESM.docx-1-Supplementary_Table_2_All_genes_associated_with_Obsessive-compulsive_disorder_extracted_from_GeneWeaver_and_Harmonizome_1
Caption: At first, with the exploration of existing data in Geneweaver and Harmonizome, we identified 9**1**  Additional file 1
Genes (179): ABCB1, ADCY8, AKT1, ANKK1, AR, ARC, ARHGAP6, ARX, BAX, BCL2, BCOR, BDKRB2, BDNF, CAMK4, CASP3, CASP7, CAT, CCKBR, CDH10, CDH2, CDK5, CHCHD2, CHRNA10, CLCN5, CNTNAP2, COL27A1, COMT, CREB1, CRH, CTNNB1, CTTNBP2, CYP2C19, CYP2C8, CYP2D6, CYP2E1, CYP3A4, CYP3A5, DACH1, DBH, DLG4, DLGAP1, DLGAP3, DNM3, DRD1, DRD2, DRD3, DRD4, DUSP1, DUSP9, EFNB1, EGR1, EGR2, ESR1, ESR2, FABP1, FAIM2, FAS, FGF13, FKBP5, FNDC4, FOS, FOSB, FOXD4, FUT2, G6PD, GABBR1, GABRA1, GABRG2, GAD1, GAD2, GDNF, GDPD3, GPC6, GRIA2, GRIA3, GRIK2, GRIK3, GRIN2B, GSTP1, HACE1, HCN4, HLA-DRB1, HMGCS1, HOMER1, HOXB8, HTR1A, HTR1B, HTR2A, HTR2B, HTR3A, HTR3B, HTR3C, HTR3D, HTR3E, HTR7, IKBKG, IL6, IMMP2L, INHA, INHBE, IQCK, JUN, KCNH2, KCNH5, KCNJ3, KCNJ5, KCNJ6, KCNK10, KNOP1, LMX1A, LONRF3, MAOA, MAOB, MAP2, MAPK1, MAPK3, MEIS2, MID1IP1, MNDA, MOG, NEUROD6, NFKBIL1, NHS, NHSL2, NOS1, NOS1AP, NPSR1, NPY, NR0B2, NR3C1, NRCAM, NRXN1, NRXN3, NTRK1, NTRK2, NTRK3, NUPR1, OLIG2, OPRM1, OXTR, PBX1, PCDH10, PENK, PKM, POMC, PQBP1, PRL, PTPRD, REEP3, RGS4, RORB, RYR3, SERPINA3, SGCE, SLC18A1, SLC18A2, SLC1A1, SLC1A2, SLC22A2, SLC22A3, SLC2A3, SLC6A3, SLC6A4, SLITRK1, SLITRK3, SLITRK5, SOD1, SV2A, SYP, TAGLN, TH, TIMM17B, TNF, TPH1, TPH2, TSC22D3, UCP2, VEGFA, ZNF75D

Column: 12888_2023_4543_MOESM1_ESM.docx-2-Supplementary_Table_3_Common_genes_between_Schizophrenia_and_Obsessive-compulsive_disorder_associated_genes_1
Caption: At first, with the exploration of existing data in Geneweaver and Harmonizome, we identified 9**1**  Additional file 1
Genes (87): ABCB1, AKT1, ANKK1, AR, ARC, BDNF, CNTNAP2, COMT, CREB1, CRH, CTNNB1, CYP2C19, CYP2D6, CYP2E1, CYP3A4, CYP3A5, DBH, DLG4, DRD1, DRD2, DRD3, DRD4, EGR1, EGR2, ESR1, ESR2, FAS, GABBR1, GABRA1, GABRG2, GAD1, GAD2, GDNF, GRIA2, GRIA3, GRIK2, GRIK3, GRIN2B, GSTP1, HLA-DRB1, HOMER1, HTR1A, HTR1B, HTR2A, HTR3A, HTR3B, HTR3C, HTR3D, HTR3E, HTR7, IL6, KCNH2, KCNH5, LMX1A, MAOA, MAOB, MAP2, MOG, NFKBIL1, NOS1AP, NPSR1, NPY, NR3C1, NRCAM, NRXN1, NRXN3, NTRK1, NTRK2, NTRK3, OLIG2, OPRM1, OXTR, POMC, PRL, RGS4, SLC18A1, SLC18A2, SLC1A1, SLC1A2, SLC6A3, SLC6A4, SOD1, SYP, TH, TPH1, TPH2, UCP2
